Paper: PMC5852082
Gene lists read by software from the paper's tables and supplementary files (Rummagene). Names were converted to human gene symbols, whatever the organism studied; row order is not kept.

Column: 41598_2018_Article_21651.nxml--Gene
Caption: pigment granules and exhibited the classic hexagonal, cobblestone appearance typical of RPE cells (Fig. **2**)  iPSC-RPE Gene Expression Analysis by RT-PCRRPE655′ BEST13′ BEST1MERTKLRATRDH5 (RDH)RLBP1 (CRALBP)CRXMITFTFE3TFEBMLANAPMELTYRGPR143 (OA1)OCLNEZRCDH2ITGB5ITGAVSERPINF1 (PEDF)AQP11AQP1SLC16A8 (MCT3)SLC16A1 (MCT1)CD147HIF1AOTX2NCAMCD36ACTBGAPDHLIN28ANANOGSeV*SeV KLF*SeV KOS*SeV c-myc*
Genes (26): ACTB, AQP1, AQP11, BSG, CD36, CDH2, CRX, EZR, GAPDH, HIF1A, ITGAV, ITGB5, LIN28A, LRAT, MERTK, MITF, MLANA, NANOG, NCAM1, OCLN, OTX2, PMEL, RPE65, TFE3, TFEB, TYR
